Source: Rummagene, which extracts columns of genes from supplementary tables. Genes are given as human symbols even where the study used another organism, and not in the table's order.

Genes (36): PEG10, ABCB1, CADPS, ITGB7, COL4A5, TUBAL3, POTED, HHLA2, POTEE, CD68, MAGEA2B, SOHLH2, HBG1, DHRS2, POTEB, AKR1C3, ABCC2, LRIG1, AKR1B10, NTS, AKR1C1, AKR1B1, POTEG, FST, ANXA10, NPSR1, DQX1, IFI16, OTC, HBE1, FABP1, SYTL5, RBP1, MYO1A, FCGBP, AGMO
Column: main.nxml--Up-regulated_gene
Caption: Supplementary material 2, and the 80 genes with the largest changes are shown in **Table 1**  A total of 80 differential genes of CRC drug resistance showing the greatest changeINHBAPCP4BEX2PRKCDBPLCN2TCEAL8ALDH1L2ARHGAP23KRT80CASKC11orf20AMIGO2FAM129ALOC440335GSTT2IGF2FSTL1SYBUALPPIGFBP1KRT34CXCR4NNMTALPPL2NUPR1C4orf7LHFPTFF2ARRDC4TFF1TXNIPECHDC2LGALS2IFIT1PI3CCDC85AHSPB3GNG11VIMGUCY1A3

Genes (39): LGALS2, AMIGO2, CAVIN3, KRT34, IGF2, TFF2, ECHDC2, LHFPL6, NIBAN1, CXCR4, ALPP, ALDH1L2, FSTL1, GUCY1A1, PI3, NUPR1, TFF1, CASK, KRT80, INHBA, GNG11, BEX2, TXNIP, LCN2, NNMT, IFIT1, TCEAL8, CATSPERZ, GSTT2, SYBU, ARRDC4, HSPB3, VIM, IGFBP1, CCDC85A, ALPG, ARHGAP23, FDCSP, PCP4
Column: main.nxml--Down-regulated_gene

Genes (395): DRD2, GC, TTR, DRD3, DNMT1, ABCC4, SCN4B, VDR, SOAT1, SLC22A5, LGALS2, HSD11B1, HTR2A, HTR2B, NCOA1, AMY2B, VKORC1, CA9, TOP2B, GRIN3B, SLCO1B3, LTB4R, ADRA2A, PLK1, PYGM, SCN3B, SLCO2B1, FABP2, PI4K2B, CYP3A5, OGDH, UGT1A10, COX5B, DHCR24, GLT6D1, DRD5, ACHE, FADS1, GABRG2, RXRG, RCVRN, CHRM2, COMT, CA12, HSPA2, PMP2, RTCB, CYP4A11, UGT1A6, CNR2, FURIN, FFAR1, HSD3B2, BCHE, PRLR, SCN11A, CYP11B2, ABCC1, GRIN1, COX7B, UGT1A4, ANXA1, AHR, CYP11B1, ATOX1, SLC10A2, ALOX5, APOM, FABP5, CYP2C18, SULT2A1, GPER1, UGT1A8, CYP11A1, NQO1, TYR, ATP5F1A, YWHAE, AMY1A, CYP27A1, HTR3A, NR1H4, ESR1, PPARD, NCOA2, KRTAP5-3, DHFR2, ACTB, PPARA, NR1I3, SLCO4C1, PIK3R1, ITGA5, CA5A, EIF3F, SCN4A, SCN1B, FADS2, HMGCR, MTNR1A, LGALS3, GABRA4, CDK6, NQO2, SCN2B, GABRD, SLC22A1, LGALS7, FABP6, CYP3A43, MTNR1B, GSTP1, SLC22A6, RUVBL2, HSD17B1, CHRNA7, PAEP, FECH, NR3C1, ADRA2B, ABCB1, HSD3B1, FABP3, ACSL4, ABCG5, PIK3CA, SIGLEC1, CYP2D6, S100B, GLRA3, SLC51B, BIRC5, CLEC4E, CBR1, GRIN3A, PPT1, DRD4, PIM1, SREBF2, ABCC2, SLC2A1, SYK, SLC22A8, AURKB, CYP17A1, CYP2A6, PLA2G2E, PVR, SCN8A, ELOVL4, AKR1C2, UBA1, SEC14L2, SLCO1A2, SLC51A, ACOX1, HTR1B, ECI2, PPP3CA, SFTPD, HCK, CYP2C9, ATP1A1, UGT1A1, PIK3CG, PRKACA, SCN9A, HAO1, ICAM1, SIGMAR1, CYP1B1, SCN5A, NFKB2, CYP3A4, PKIA, GRIN2D, KANSL3, HTR2C, LSS, APP, HDAC2, CLEC14A, GABRB3, SLC10A6, ABCC10, SCN10A, PTGS1, GABRP, FHIT, GABRA2, SQLE, GNPDA1, PLA2G2A, ALDH2, VLDLR, ARF1, IFNB1, UGT1A3, PYGL, RXRA, PGR, SRD5A3, PRKCB, NFKB1, ITGB3, CA4, PPP1CC, CA2, DRD1, ABO, UGT1A9, CYP27B1, ESR2, SNCA, UGT2B15, SULT2B1, AKT1, ACSL3, SLC16A7, LALBA, ABCB11, GUCA1A, LPL, ATP1A3, NR1I2, KHSRP, ESRRA, GCK, SCN1A, INS, CTRB1, MIF, GABRB2, IL1B, SMARCA5, IL6, SLC22A7, NCAN, CA5B, SLCO4A1, ALDH5A1, MB, SLC22A3, ADRA2C, PLA2G1B, SLC22A4, APOE, GM2A, ESRRB, ABCG2, ADCY2, PPARG, FABP7, SLC22A10, HSP90AA1, CSNK2B, CA14, CA3, SOAT2, HTR1D, SCN2A, GABRB1, JAK1, TOP2A, TLR4, SLC8A1, NR0B1, COX5A, HOXA10, PLA2G2D, GRIN2A, HK1, PTK2B, AKR1C1, GSTT1, TRPV1, RXRB, CYP3A7, ATP5F1B, CYP2C19, ADH5, AMY2A, SLCO1C1, ABL1, ABAT, CYP2A13, GABRA6, FABP4, COX6B1, GABRA3, ADCY5, SRD5A2, CA6, TRAPPC3, CYP24A1, S100P, PPP3R1, SLC22A11, COX4I1, CYP2R1, FABP1, CSNK2A1, CES1, HTR1A, MTTP, CHRNA2, SLCO2A1, NR3C2, CYP1A1, UGT2B7, CYP2C8, ALOX15, ESRRG, ATP5F1C, CRYZ, CYP2E1, MBL2, AR, SCN3A, ARF6, CFTR, FKBP1A, GNAS, RHO, COX6A2, NPPB, CALM1, HNF4A, YARS1, ABCC6, GABRA1, LTB4R2, COX6C, GABRA5, CA1, NOS2, CA7, LTF, CYP19A1, KCNMA1, ITGB2, STK17B, LCT, HNF4G, SHBG, CYP2J2, SRD5A1, PRKCA, CASP3, KRTAP5-2, SCN7A, SF3B3, GAPDHS, GABRG1, PTGS2, GABRG3, ADH1C, CEBPB, HSD11B2, TNF, ABCG8, SLC10A1, ACTA1, ATP1A2, ALB, C8G, SREBF1, COX8A, LYZ, GABRQ, COX7C, MAOA, GABRE, HDAC9, LCTL, HIBCH, SLCO1B1, GLTP, AKR1C3, ABCC3, CNR1, RORA, COX7A1, GRIN2B, CYP2B6, ITGAL, CALY, UGT3A1, GRIN2C, LY96, SLC16A1, NUDT9, SERPINA6, CYP1A2, ACADSB
Column: mmc1.xlsx-Sheet1-ABAT
Caption: Supplementary material 1

Genes (16): SLCO2A1, AKR1C3, ABCB1, SLCO2B1, LGALS2, CYP3A7, AKR1C1, FABP1, ABCG2, MAOA, CYP2J2, NR1I2, UGT1A6, ADRA2C, ABCC2, CYP3A5
Column: mmc3.xlsx-Sheet1-Gene_name
Caption: Supplementary material 3

Paper: PMC9638763
